Paper: PMC7724824
Source: Rummagene, which extracts columns of genes from supplementary tables. Genes are given as human symbols even where the study used another organism, and not in the table's order.

Column: 13046_2020_Article_1792.nxml--Gene
Caption: manufacturer’s instructions. Real-time PCR was then performed using KAPA SYBR FAST q-PCR Master Mix (**2**)  Primers sequences (5′-3′)HDAC1HDAC2HDAC3HDAC10AKTP21CDK2GAPDH
Genes (7): AKT1, HDAC3, HDAC2, CDK2, GAPDH, HDAC1, HDAC10
